Paper: PMC10114474
Source: Rummagene, which extracts columns of genes from supplementary tables. Genes are given as human symbols even where the study used another organism, and not in the table's order.

Column: 11658_2023_445_MOESM1_ESM.docx-2-id
Caption: Lentivirus vectors encoding a control short hairpin RNA (shRNA) or shRNAs against KIAA**1**  Additional file 1: Table S1. List of sequences used in this study. Table S2. List of primers used in this study. Table S3. Results of correlation analysis between expression of m6A regulators and the clinicopathological features of DLBCL. Table S4. Results of KEGG enrichment analysis of genes associated with KIAA1429 upregulation
Genes (19): RBM15B YTHDC2 ZC3H13 METTL3 RBM15 YTHDF3 ALKBH5 YTHDF2 HNRNPA2B1 IGF2BP3 FTO WTAP HNRNPC IGF2BP1 IGF2BP2 YTHDC1 METTL14 YTHDF1 VIRMA
